Paper: PMC8155824
Gene lists read by software from the paper's tables and supplementary files (Rummagene). Names were converted to human gene symbols, whatever the organism studied; row order is not kept.

Column: jamanetwopen-e2110446.nxml--Gene
Caption: had developed an ADR or experienced lack of therapeutic benefit after receiving a drug (**Table 1**)  Drug-Gene Interactions and Pharmacogenomic Variants Identified by Targeted GenotypingCYP2D6CYP2D6 and CYP2C19CYP2C19VKORC1 and CYP2C9CYP2C9TPMTCYP3A5
Genes (6): CYP2C19, CYP2C9, CYP3A5, TPMT, VKORC1, CYP2D6
